Source: Rummagene, which extracts columns of genes from supplementary tables. Genes are given as human symbols even where the study used another organism, and not in the table's order.

Genes (9): CCN4 CD274 CHGA CXCL5 CXCR2 LIF LIFR SOX2 STAT3
Column: mmc1.pdf-2-Primary_antibody

Genes (5): CCN4 CXCL5 CXCR2 ENO2 LIF
Column: mmc1.pdf-5-Primary

Paper: PMC11338985
